Gene lists read by software from the paper's tables and supplementary files (Rummagene). Names were converted to human gene symbols, whatever the organism studied; row order is not kept.

Genes (5): GAPDH, FASN, FABP4, LPL, CEBPA
Column: ADVS-12-e06982-s001.docx-2-Genes

Paper: PMC12442682
